Paper: PMC10703448
Gene lists read by software from the paper's tables and supplementary files (Rummagene). Names were converted to human gene symbols, whatever the organism studied; row order is not kept.

Column: elife-88658-data1.xlsx-Fig_3D-Unnamed_1
Caption: cells maintained in non-stressed conditions, and after one day and four days of HS (**Source data 1**)  Proteomics data
Genes (140): PPIP5K2, BAG2, MTX1, PTPN9, TAF5, FADD, TTLL12, PRKAG1, KIRREL1, AIF1L, CUL3, MARCHF5, CNTFR, MED4, ERBB2, YWHAB, CBX8, FUS, FLAD1, USP48, PALS1, RRP8, NUDT19, MAP2K1, CCDC85B, KPNA3, FTL, QRICH1, KYAT1, GATA3, POU2F1, BCL2L11, HSPA12A, AIFM1, FDXR, NDRG1, NDUFS4, R3HDM1, CNP, RANBP3, BAG4, DLG3, DFFA, AFF4, RPRD1B, ACSS2, YY1, BAX, HMGCS1, FNBP1L, ACOT13, SMAD2, ITM2B, NDUFS2, KIF3B, EDC4, GUSB, COPS8, TIMP1, SMS, PDLIM4, RPL7, ANXA6, SCO2, ANKRD44, GRIP1, RPS12, CDC42BPA, RAB1B, BAIAP2, GDAP1, SETD1B, ATG2B, SSX2IP, SNRPA, UBR7, AGPAT3, TIPRL, MEPCE, ARHGAP1, MRPL1, SBF1, KIF15, RPL7A, NCALD, SNX1, TARBP1, PLS1, CHCHD5, ULBP2, SERPINB9, CLPB, MOB4, YTHDF3, GOPC, LSM7, GGPS1, NELFB, MED29, CCDC6, METTL13, RBM41, CIZ1, DEAF1, VPS25, RUFY1, NAGA, NSD3, SPCS1, CHD4, RPLP0, SPOP, SPDL1, SLC25A17, MED11, ACAD8, SCPEP1, MTM1, IMPACT, EGFR, TMEM115, SHMT2, PLEKHA1, BCHE, CREB5, FEM1B, KMT2C, SENP7, FIRRM, SCOC, EXOC2, COPB1, SLC75A1, DENND4A, CNBP, ESD, VPS33B, ALG14, CCDC28A, NCOR1

Column: elife-88658-data1.xlsx-Fig_3D-Unnamed_5
Caption: cells maintained in non-stressed conditions, and after one day and four days of HS (**Source data 1**)  Proteomics data
Genes (139): NELFB, CREB5, HSPA12A, FTL, GRIP1, AFF4, SPDL1, MTM1, FNBP1L, GATA3, PLEKHA1, BAG2, MED29, ALG14, SNRPA, SCPEP1, QRICH1, CCDC85B, NAGA, SPCS1, CLPB, PRKAG1, FADD, NCOR1, MED11, ACOT13, CBX8, YWHAB, CHD4, RAB1B, PDLIM4, PLS1, ULBP2, YTHDF3, RBM41, FABP5, ACAD8, RPL7A, RPL7, COPB1, CIZ1, NUDT19, GUSB, CNP, TTLL12, KYAT1, DFFA, SCO2, SBF1, ESD, SPOP, ITM2B, SSX2IP, MED4, MRPL1, VPS25, LSM7, AGPAT3, SMS, BCL2L11, CNTFR, AIFM1, NDRG1, EDC4, VPS33B, CDC42BPA, NCALD, ERBB2, ACSS2, UBR7, GGPS1, GOPC, EXOC2, ANXA6, RPLP0, PALS1, RANBP3, KMT2C, NDUFS4, IMPACT, CNBP, MOB4, TARBP1, FDXR, MARCHF5, SENP7, GDAP1, RRP8, CCDC6, KIRREL1, CHCHD5, MTX1, ATG2B, RPRD1B, DENND4A, BAG4, CUL3, SERPINB9, R3HDM1, TMEM115, HMGCS1, NDUFS2, SETD1B, POLR3K, PTPN9, YY1, TAF5, NSD3, EGFR, DLG3, FLAD1, RUFY1, ANKRD44, PPIP5K2, FEM1B, BCHE, SCOC, TIPRL, MAP2K1, RPS12, KIF3B, SNX1, AIF1L, MEPCE, ETF1, BAIAP2, USP48, KPNA3, COPS8, DEAF1, SHMT2, POU2F1, ARHGAP1, SLC75A1, FUS, BAX, SMAD2, FIRRM, TIMP1

Column: elife-88658-data1.xlsx-Fig_3D-Unnamed_9
Caption: cells maintained in non-stressed conditions, and after one day and four days of HS (**Source data 1**)  Proteomics data
Genes (137): MOB4, NDUFS2, KMT2C, ACOT13, NDRG1, CHD4, FLAD1, ATG2B, TMEM115, DFFA, HSPA12A, SCOC, ULBP2, CIZ1, ESD, NCOR1, ANXA6, RPL7, KIRREL1, MTM1, SMAD2, SENP7, MRPL1, CREB5, GOPC, PTPN9, CDC42BPA, CLPB, GGPS1, GATA3, BCL2L11, AFF4, MTX1, LSM7, TIPRL, NUDT19, MED11, SLC25A17, TIMP1, SERPINB9, ETF1, RUFY1, SNRPA, SNX1, FIRRM, RANBP3, KPNA3, SBF1, NCALD, HMGCS1, SCPEP1, CNP, RBM41, COPS8, BAIAP2, MARCHF5, SPCS1, ANKRD44, MAP2K1, SPOP, MED29, FTL, UBR7, ALG14, IMPACT, EDC4, GUSB, FUS, RPLP0, CBX8, NDUFS4, SLC75A1, MEPCE, METTL13, AGPAT3, DLG3, RPRD1B, GRIP1, FDXR, ITM2B, FNBP1L, CCDC6, FABP5, KYAT1, NSD3, BCHE, CNTFR, ACSS2, NELFB, PPIP5K2, COPB1, TTLL12, VPS33B, BAX, ERBB2, MED4, BAG2, AIFM1, PALS1, DEAF1, PRKAG1, ARHGAP1, VPS25, KIF3B, NAGA, AIF1L, SHMT2, SPDL1, RPS12, DENND4A, RPL7A, YY1, PLS1, GDAP1, POLR3K, YTHDF3, EGFR, EXOC2, QRICH1, RRP8, FADD, CCDC28A, BAG4, CHCHD5, RAB1B, CUL3, FEM1B, POU2F1, YWHAB, PDLIM4, SMS, ACAD8, USP48, CCDC85B, PLEKHA1, SSX2IP, TAF5

Column: elife-88658-data1.xlsx-Fig_4A_1_day-Unnamed_1; elife-88658-data1.xlsx-Fig_4A_1_day-Unnamed_5; elife-88658-data1.xlsx-Fig_4A_1_day-Unnamed_9; elife-88658-data1.xlsx-Fig_4A_4_days-Unnamed_1; elife-88658-data1.xlsx-Fig_4A_4_days-Unnamed_9
Caption: cells maintained in non-stressed conditions, and after one day and four days of HS (**Source data 1**)  Proteomics data
Genes (58): DNAJC11, HSP90AA1, PTGES3, NUDC, HSPA13, DNAJC3, DNAJC9, AARSD1, VCP, CHORDC1, HSPA5, HSPA9, DNAJC7, AHSA1, DNAJC16, DNAJC19, PFDN6, HSPA14, HSPD1, DNAJB6, DNAJC6, HSPA2, STIP1, NUDCD2, DNAJB2, HSPA8, SUGT1, HSPA4L, FKBP5, DNAJB12, DNAJB4, CDC37, HSPA4, DNAJA1, STUB1, DNAJA2, DNAJB14, PDCL3, HSP90AB1, DNAJB1, HSP90B1, DNAJC10, HSPG2, SGTA, HSPB1, DNAJC2, DNAJC13, FKBP4, DNAJA3, FKBP8, DNAJB11, DNAJC5, TOMM34, PPP5C, HSPA12A, RPAP3, DNAJC8, HSPH1

Column: elife-88658-data1.xlsx-Fig_4A_4_days-Unnamed_5
Caption: cells maintained in non-stressed conditions, and after one day and four days of HS (**Source data 1**)  Proteomics data
Genes (57): DNAJC6, SUGT1, DNAJC9, STUB1, VCP, NUDC, SGTA, DNAJC7, DNAJB11, FKBP4, DNAJB2, HSPA13, DNAJA1, TOMM34, HSPA9, RPAP3, HSP90AA1, DNAJC10, PTGES3, DNAJB1, CHORDC1, DNAJC11, HSP90AB1, FKBP5, HSPA14, DNAJC16, CDC37, DNAJC2, HSPA12A, HSPB1, DNAJA2, FKBP8, DNAJB14, NUDCD2, HSPA4, DNAJA3, HSPA2, PPP5C, HSPG2, DNAJB12, DNAJC8, PDCL3, DNAJB6, HSPA8, DNAJC13, HSPD1, DNAJC3, HSPA5, HSP90B1, AHSA1, DNAJC5, DNAJB4, DNAJC19, HSPA4L, PFDN6, HSPH1, STIP1

Column: elife-88658-data1.xlsx-Fig_4C-Unnamed_1; elife-88658-data1.xlsx-Fig_4C-Unnamed_5; elife-88658-data1.xlsx-Fig_4C-Unnamed_9
Caption: cells maintained in non-stressed conditions, and after one day and four days of HS (**Source data 1**)  Proteomics data
Genes (360): PDXP, HDAC6, FLNA, PPID, TAOK3, EP300, IRF3, MAX, HERC4, PTK2, SRPK1, EIF2AK1, FASN, HSPD1, STAT2, FBXO3, HSF1, CHTF18, MAPK1, FBXL18, TAB2, ROR2, TRAF2, ITGA2, CLK3, TFRC, GBA1, ANXA2, HSPB1, RPL5, ARAF, HNRNPA1, KSR1, APOBEC3B, BIRC5, BLM, RAC1, CNN2, CDK4, POGK, WWP1, PRMT5, PPP3R1, HSP90AB1, TELO2, IRS4, ZBED4, ATF3, LIMK2, FBXL15, PARK7, MIF, ARHGAP1, SDF2, TRIM32, AXIN1, VIM, STK38L, MYH9, ZC3H7B, HECTD3, GSK3B, MAP3K7, JAK1, IPO4, TRIM41, WASL, NBN, HECTD1, PAFAH1B1, ACTN1, WEE1, ILK, GRB2, GABARAP, IGF1R, KDM4B, YWHAB, VPS41, TGFBR1, HCFC1, TJP1, STIP1, MAP2K5, PREB, NFAT5, HMGA1, MERTK, CHEK1, NDRG1, TARDBP, FGFR1, PCGF3, SF3B3, POLR2A, RAD50, MAP3K3, HSP90AA1, MTHFD1, NFKBIE, GSK3A, KLHL36, FAM162A, LYN, IKBKG, HTT, SMYD2, PRKCI, MLLT3, FER, PRKD1, GNB2, PSMD1, RPS6KB1, RAB3GAP1, TTI1, FLCN, LARP4B, YWHAZ, PRKD2, IKBKB, AIP, PRKAA2, MDH1, ANAPC2, AKT1, LRP1, ABL1, TP53RK, CARM1, FKBPL, CDK6, GABARAPL2, NUMA1, PKN2, FBXO17, IARS2, PGK1, TAB3, RUVBL2, RPL7, RIPK1, PRKCH, SUGT1, HDAC1, KPNB1, GDI1, MEPCE, TPMT, MTA1, RPS6KA5, TRIM56, FKBP4, TOMM34, NFKBIB, RNF10, PKN1, DNMT1, STAT3, NANS, CUL3, PRKAA1, CACYBP, CDK9, CDK2, SRC, NFRKB, PRKCB, SCAP, PSAT1, PRPF8, MAP2K1, STUB1, ARNT, LAMP2, XRCC1, LATS1, BECN1, CUL5, ACTG1, SETDB1, NR2C2, CSNK2A2, CDK1, RAB3A, CDK7, MAPK14, MAPK8, RUVBL1, LGALS3BP, SENP3, APP, CHORDC1, DAP3, IRAK1, FYN, UCHL1, GNG2, HSPA8, MAPT, PRKCE, CXXC1, GAN, RIPK2, TRIM37, MAP4K4, NFIC, EIF3H, GTF2E2, APOBEC3C, MET, NFKB2, RPS6KC1, NEK9, NR3C1, FLT4, ANKMY2, NUDC, RPS4X, NOTCH1, NASP, PPIL2, SVIP, GRK6, ARRB1, RPS6, RALBP1, SKP2, PRKACB, CAMK2G, EPHA2, ALDOA, CDC25C, TPM3, TCP1, TXNRD1, YES1, AURKB, PRKCZ, PSMB5, DDX24, CAMK2D, RPLP0, CDK18, NAA10, PDPK1, KEAP1, KPNA5, CLK2, SGTA, GPN1, EIF4EBP1, FKBP5, SMYD3, UHRF1, FBXO9, PIH1D1, TCF25, GNAI2, AKT2, STK38, FANCA, CUL1, LRSAM1, DNAJC7, PRKDC, PFAS, CAMK4, UNC45A, NUFIP1, TTC1, CAMKK2, LSM1, FOXP2, ARRB2, CUL4B, TP53, PCGF1, VPS18, URI1, FBXO38, ERBB2, TBK1, KLHL22, RPSA, PASK, CDK11B, PPP5C, CDKN2A, EGFR, ASB6, ASB3, CSNK1A1, TTI2, SP1, BAG4, SNCA, CHUK, PTGES3, NUP62, OGT, FBXO28, LGMN, ST13, ATM, EEF2K, FKBP8, KLHL13, CRNKL1, CTNNB1, TYK2, RPS3A, XPO1, BRCA1, PI4K2B, TAF10, NFKB1, PRKAG1, BBX, ITPR3, RPTOR, PRKCD, PCGF6, FOXM1, PRPF19, ABCC1, MTOR, GABARAPL1, MINK1, UBA1, CSNK2A1, LDHA, CDC37, SLC12A2, INSR, HSPH1, RAF1, CCDC117, RNF40, TTK, MAP2K7, EIF2AK2, FBXW11, SPTAN1, EEF2, GRPEL1, PRKCA, APAF1, CUL2, RPS6KA1, SNRNP200, CUL4A, RPS6KA3, TRADD, DAPK3, RPAP3, FBXL12, CAPN1, MAST2, HP1BP3

Column: elife-88658-data1.xlsx-Fig3_FigSuppl1-Unnamed_1
Caption: cells maintained in non-stressed conditions, and after one day and four days of HS (**Source data 1**)  Proteomics data
Genes (203): NSMCE1, BAG4, CUL3, GOPC, EDC4, COPS8, FUS, VPS25, ERBB2, MSL2, FIRRM, AMFR, TOPORS, YTHDF3, R3HDM1, NOSIP, RBM41, RPL7, METTL13, FABP5, KYAT1, PJA1, AIF1L, YWHAB, NDUFS4, MEX3D, ACAD8, QRICH1, CHD4, TRAF6, RNF7, SERPINB9, BCL2L11, BARD1, NELFB, DLG3, MARCHF5, CDC42BPA, BCHE, HACE1, DFFA, ANKRD44, RNF214, UHRF2, SMAD2, AGPAT3, FDXR, SPDL1, KIF3B, KCMF1, IRF2BPL, SNX1, SPCS1, NUDT19, FEM1B, BAG2, EXOC2, RBBP6, ARHGAP1, NCALD, EGFR, ACOT13, MRPL1, MED4, SYVN1, YY1, VPS33B, ULBP2, ETF1, UBR2, SSX2IP, RMND5A, ATG2B, RNF25, MKRN1, COPB1, FNBP1L, POU2F1, RAD18, LSM7, GUSB, ALG14, MED29, RAB1B, PPIP5K2, GATA3, PTPN9, CLPB, CIZ1, SBF1, TRAF4, MAP2K1, TIMP1, MTM1, HUWE1, MTX1, UBR1, RC3H2, NDUFS2, NSD3, KIRREL1, CCDC85B, UNK, CNBP, FLAD1, TRIM9, PDLIM4, TARBP1, TIPRL, NAGA, RNF138, KIF15, RNF10, RANBP3, UBR7, TRIM56, BAX, PRKAG1, ANXA6, WWP1, CHCHD5, RNF170, POLR3K, RNF2, CBX8, MUL1, GRIP1, ACSS2, SHMT2, KPNA3, USP48, RLIM, IMPACT, GDAP1, MIB1, AIFM1, NCOR1, RSPRY1, SENP7, RCHY1, PCGF6, CNTFR, ZNF598, RNF31, TTLL12, TAF5, SMS, DEAF1, NDRG1, ESD, HERC5, TRIM4, CCDC6, CNP, MOB4, SCOC, HMGCS1, SCPEP1, PCGF5, SCO2, PRPF19, KMT2C, PCGF1, VPS18, SPOP, RPRD1B, IRF2BP1, GGPS1, PALS1, AFF4, TRIM11, RPS12, FADD, PLS1, PLEKHA1, SLC25A17, RPL7A, DENND4A, CCDC28A, SETD1B, FTL, STUB1, ITM2B, BAIAP2, RPLP0, RNF14, RNF41, HSPA12A, SLC75A1, RRP8, RNF181, RNF114, SNRPA, MED11, RNF169, TMEM115, CREB5, MEPCE, RUFY1, WDSUB1, ARIH1, ZNRF2, TRIM33

Column: elife-88658-data1.xlsx-Fig3_FigSuppl1-Unnamed_5
Caption: cells maintained in non-stressed conditions, and after one day and four days of HS (**Source data 1**)  Proteomics data
Genes (202): R3HDM1, KIRREL1, GRIP1, FABP5, NUDT19, ATG2B, DFFA, RNF14, LSM7, MIB1, RPL7, ARIH1, ZNF598, HSPA12A, UHRF2, MTM1, IRF2BPL, UBR7, TARBP1, NDUFS2, BAG4, BCHE, CCDC85B, RNF10, RPRD1B, RNF169, TOPORS, AFF4, RNF170, EDC4, NAGA, SCOC, PDLIM4, CHD4, RNF31, MAP2K1, RANBP3, KMT2C, RNF7, PPIP5K2, SPOP, ITM2B, MEPCE, GGPS1, NSMCE1, AIFM1, CNBP, FEM1B, HUWE1, TAF5, FLAD1, AIF1L, RNF41, RUFY1, SCPEP1, RNF214, SENP7, RC3H2, MED4, ZNRF2, ANKRD44, PRKAG1, RBBP6, GATA3, RCHY1, FNBP1L, PRPF19, SHMT2, RNF114, KPNA3, VPS25, NOSIP, RLIM, SLC75A1, ALG14, MED11, ETF1, GUSB, HACE1, STUB1, RSPRY1, CIZ1, CNTFR, RPLP0, GDAP1, BCL2L11, EXOC2, MRPL1, MKRN1, POLR3K, HERC5, TIPRL, NCOR1, QRICH1, CCDC6, TRAF6, YTHDF3, DEAF1, KYAT1, FIRRM, SPCS1, BAX, SETD1B, BAG2, RMND5A, NCALD, AMFR, CBX8, SERPINB9, RBM41, ACAD8, IRF2BP1, CUL3, GOPC, VPS18, KCMF1, SNX1, NDRG1, SNRPA, DENND4A, ESD, ULBP2, MED29, PJA1, ANXA6, MUL1, HMGCS1, TTLL12, MEX3D, TRIM56, PLEKHA1, PCGF6, RRP8, ERBB2, COPS8, KIF15, FUS, SMAD2, UBR1, SBF1, USP48, RNF138, PCGF1, AGPAT3, TIMP1, CDC42BPA, RPL7A, SLC25A17, BARD1, CLPB, WWP1, CNP, RAB1B, MTX1, NDUFS4, POU2F1, ARHGAP1, CREB5, PTPN9, SCO2, FTL, IMPACT, CHCHD5, TRIM9, DLG3, RNF2, COPB1, VPS33B, PLS1, RPS12, NSD3, EGFR, FDXR, BAIAP2, MARCHF5, NELFB, TRIM11, SSX2IP, TRIM4, SPDL1, RNF25, MOB4, KIF3B, YWHAB, CCDC28A, UBR2, PCGF5, UNK, MSL2, RAD18, FADD, TRAF4, ACSS2, ACOT13, RNF181, METTL13, TRIM33, SYVN1, SMS, WDSUB1, PALS1, TMEM115
